Source: Rummagene, which extracts columns of genes from supplementary tables. Genes are given as human symbols even where the study used another organism, and not in the table's order.

Genes (2191): A2M, A4GALT, AAAS, AACS, AAR2, AASDHPPT, ABCF1, ABCF2, ABCG1, ABHD8, ABRACL, ABRAXAS1, ACACB, ACAD9, ACBD6, ACD, ACHE, ACKR3, ACOT7, ACTB, ACTG1, ADAM23, ADAMTSL1, ADAMTSL2, ADCY2, ADCY3, ADGRD1, ADORA2A, ADPRS, ADSL, AFF2, AGBL3, AGPAT2, AGPAT4, AHCY, AHI1, AHRR, AICDA, AIP, AIRE, AK4, AK6, AKR1B1, ALDH4A1, ALG14, ALKBH3, ALKBH4, ALOX15B, ALOX5AP, ALPL, ALS2CL, ALYREF, AMN1, AMZ2, ANAPC16, ANAPC2, ANGEL2, ANKLE1, ANKRD13D, ANKRD16, ANKRD29, ANKRD33B, ANKRD40, ANKRD54, ANKRD6, ANO1, ANP32A, ANP32B, ANP32E, ANTKMT, ANXA8L1, AP1B1, AP1M1, AP1S2, AP3B2, AP4S1, APBB1, APBB1IP, APEX1, APOA5, APOE, APOL3, APRT, ARFGAP2, ARHGAP15, ARHGAP24, ARHGAP25, ARHGAP6, ARHGDIB, ARHGEF10L, ARHGEF39, ARID5B, ARL2, ARL2BP, ARL6IP4, ARMC6, ARMCX2, ARMH1, ARMH4, ARPC1B, ARPC4, ARPC5L, ARRB1, ARRDC2, ART4, ASB12, ASF1A, ASF1B, ASIC3, ASPSCR1, ATAD3A, ATIC, ATP1B2, ATP4B, ATP6V0D2, ATP6V1C2, ATP8A2, ATPAF1, ATPSCKMT, ATRIP, ATXN10, ATXN7L2, AURKA, AURKAIP1, AURKB, B4GALT2, B4GALT7, B9D2, BABAM1, BACE2, BACH2, BAD, BAG1, BAG2, BANF1, BANK1, BANP, BASP1, BATF, BBS10, BBS2, BCAM, BCAT1, BCCIP, BCL2A1, BCL6, BCL7B, BCS1L, BEND4, BEST1, BET1L, BFSP2, BHLHE41, BIN1, BIRC5, BLK, BLNK, BLOC1S2, BMI1, BOK, BOP1, BORCS5, BRINP1, BRIX1, BRMS1, BTF3, BTG3, BTLA, BUB1B, BUB3, BUD13, BUD23, BYSL, BZW2, C17orf58, C1QBP, C2CD2, C4A, C5AR2, C6orf52, C8orf89, CA9, CAAP1, CACNB1, CACNG7, CACYBP, CADPS, CALY, CAMK4, CAMLG, CAPN10, CAPN3, CAPN6, CAPRIN2, CAPZB, CARS2, CASP14, CASP2, CASTOR1, CBX3, CBX4, CCDC138, CCDC14, CCDC150, CCDC160, CCDC181, CCDC34, CCDC43, CCDC51, CCDC59, CCDC63, CCDC86, CCDC90B, CCHCR1, CCL19, CCL20, CCL21, CCL22, CCM2, CCNA2, CCNB1, CCNB2, CCNE2, CCNI, CCNK, CCR1, CCR10, CCR4, CCR7, CCS, CCT2, CCT4, CCT5, CCT6A, CCT7, CD14, CD180, CD19, CD22, CD248, CD27, CD300LB, CD37, CD44, CD48, CD5, CD69, CD72, CD79A, CD79B, CD81, CDA, CDC16, CDC20, CDC23, CDC25B, CDC34, CDC45, CDC6, CDC7, CDCA2, CDCA3, CDCA5, CDCA7, CDCA7L, CDCA8, CDH15, CDH20, CDK2, CDK2AP1, CDK4, CDK5RAP3, CDK9, CDKN1B, CDT1, CDV3, CEBPZ, CELA1, CELSR1, CENPA, CENPH, CENPK, CENPL, CENPM, CENPP, CENPS, CENPT, CENPW, CENPX, CEP170, CEP250, CEP41, CEP43, CEP55, CEP78, CERK, CERS4, CES4A, CETN2, CETN3, CFAP20, CFAP20DC, CFAP36, CHAF1A, CHAMP1, CHCHD1, CHCHD4, CHD4, CHERP, CHMP4A, CHN1, CHRAC1, CHST1, CHST10, CHST12, CHST2, CHST3, CHST7, CHSY1, CHTF18, CIAO2A, CIBAR1, CIP2A, CIRBP, CKS1B, CKS2, CLBA1, CLCF1, CLCN4, CLEC4F, CLHC1, CLIC1, CLINT1, CLIP3, CLNS1A, CLU, CMC2, CMKLR2, CMSS1, CMTM3, CMTM7, CNBP, CNGA1, CNN2, CNOT11, CNOT9, CNP, CNPY3, CNR2, COA5, COCH, COL11A2, COL17A1, COL8A1, COMMD1, COMMD2, COMMD7, COPS4, COPS6, COQ10A, CORO1A, COX4I2, CP, CPLX1, CPNE1, CPSF4, CPT1C, CR2, CRABP1, CRCP, CREM, CRIM1, CRIP3, CRTAC1, CRTC1, CSE1L, CSK, CSRP2, CST7, CTBP1, CTCF, CTNNAL1, CTSD, CTU1, CUEDC2, CWC15, CWF19L2, CXCL13, CXCR3, CXCR4, CXCR5, CXXC1, CXXC5, CYB5R1, CYBC1, CYP11A1, CYP27B1, CYP2E1, CYREN, CYS1, DAB2, DACT1, DALRD3, DAP3, DAXX, DAZAP1, DBF4, DBNDD1, DCAF13, DCAF15, DCPS, DCT, DCTPP1, DCUN1D5, DDA1, DDX1, DDX19A, DDX20, DDX21, DDX24, DDX27, DDX28, DDX31, DDX39A, DDX39B, DDX47, DDX49, DDX50, DDX54, DDX56, DEF6, DEFB1, DEFB4A, DEK, DENR, DEPDC1B, DERL3, DET1, DFFA, DGCR6L, DGCR8, DGUOK, DHFR, DHODH, DHX16, DHX30, DIMT1, DIPK1A, DIRAS2, DKC1, DLGAP3, DLGAP5, DMAC1, DMAP1, DMP1, DMTN, DMWD, DNAI1, DNAI7, DNAJA3, DNAJB2, DNAJC10, DNAJC19, DNAJC2, DNAJC27, DNAJC7, DNMT3B, DNPH1, DOCK9, DPCD, DPF2, DPH2, DPH3, DPH5, DPH7, DPY30, DPYSL3, DRC9, DRG2, DSC1, DSCC1, DSG1, DTD1, DTNB, DTNBP1, DTX1, DTX3, DTYMK, DUS4L, DUSP12, DUSP2, DUSP22, DUSP26, DUT, DXO, DYM, DYNC2I2, DYNLL1, DYNLRB1, DYNLRB2, DZIP1, DZIP3, E2F1, E2F2, E2F4, E2F6, EAF2, EBF1, EBNA1BP2, EED, EEF1A1, EEF1A2, EEF1B2, EEF1D, EEF1G, EEFSEC, EFTUD2, EGR2, EHD3, EI24, EID1, EIF1, EIF1AD, EIF1AX, EIF1B, EIF2B1, EIF2B3, EIF2B4, EIF2B5, EIF2D, EIF2S1, EIF2S2, EIF3B, EIF3CL, EIF3D, EIF3E, EIF3F, EIF3G, EIF3H, EIF3I, EIF3K, EIF3L, EIF3M, EIF4A1, EIF4A3, EIF4E, EIF4E2, EIF5A, EIF5B, EIPR1, ELAC2, ELAVL1, ELK3, ELL3, ELMO1, ELOB, ELOC, ELP2, ELP3, EMC9, EMILIN3, EML3, ENDOV, ENPP2, ENTR1, EPB41L4A, EPB42, EPHB6, EPHX4, EPOP, EPS15, ERAL1, ERCC2, ERCC5, ERCC6L, ERH, ERP27, ESCO2, ESPL1, ESR2, ESYT1, EVA1C, EWSR1, EXO1, EXOC3, EXOC3L1, EXOSC1, EXOSC2, EXOSC3, EXOSC4, EXOSC5, EXOSC6, EXOSC7, EXOSC9, EZH2, FAAP100, FAAP24, FABP3, FABP5, FABP6, FADS1, FADS2, FADS3, FAIM, FAM107B, FAM110A, FAM117A, FAM124B, FAM163A, FAM170B, FAM193B, FAM204A, FAM219B, FAM241A, FAM50A, FAM89B, FAN1, FANCD2, FANCE, FANCI, FANCL, FARSA, FARSB, FASTKD3, FASTKD4, FAU, FBL, FBXO10, FBXO17, FBXO2, FBXO5, FBXW4, FCAMR, FCER2, FCF1, FCHO1, FCMR, FCRL1, FCRL3, FCRL4, FCRL5, FCRLA, FDX2, FEN1, FERMT3, FGD3, FGD5, FGF13, FGF7, FIBP, FIGNL1, FJX1, FKBP11, FKBP1A, FLI1, FLT3LG, FMNL1, FMNL3, FMOD, FNDC1, FNDC10, FNDC4, FOXF2, FOXP1, FRMD8, FRMPD1, FRZB, FSCN1, FST, FTSJ1, FTSJ3, FUNDC2, FXYD5, FZD2, FZD7, G3BP1, GABPB1, GADD45GIP1, GALK1, GALNT15, GAMT, GAPT, GAR1, GATC, GCAT, GCK, GCM2, GEMIN4, GEN1, GET1, GFRA1, GGA2, GGCT, GGPS1, GINS2, GINS4, GJA4, GLT8D2, GLUL, GMFG, GMNN, GMPR, GNAI2, GNAO1, GNB5, GNG2, GNG7, GNL2, GNL3, GNPAT, GON7, GP2, GPN1, GPN2, GPN3, GPR132, GPR15LG, GPR162, GPR18, GPR183, GPR19, GPR68, GPS2, GPSM3, GPX1, GRAMD1A, GRAP, GREM1, GRHPR, GRIP2, GRK2, GRK4, GRK6, GRPEL1, GRWD1, GSDMA, GSDMC, GSPT2, GSR, GTF2A2, GTF2H4, GTF3A, GTF3C1, GTPBP4, GTSE1, GUF1, GYPC, GYS1, GZMM, H1-10, H2AC21, H2AZ1, H2AZ2, H2BC21, H3-3B, HABP2, HAT1, HAUS2, HAUS3, HAUS4, HAUS8, HBEGF, HCLS1, HCST, HDAC1, HDAC2, HDAC7, HDAC8, HDDC2, HDGFL3, HELLS, HELQ, HEMK2, HGH1, HHEX, HIF1A, HIKESHI, HIRA, HLA-DOB, HMCES, HMG20A, HMGB1, HMGB2, HMMR, HNRNPA1, HNRNPD, HNRNPDL, HNRNPL, HNRNPM, HP1BP3, HPF1, HPRT1, HRAS, HS3ST3A1, HSD11B1L, HSD3B1, HSH2D, HSP90AA1, HSP90AB1, HSPBP1, HVCN1, HYLS1, ICAM1, ICOS, ID3, IDH3A, IER3, IFFO1, IFI30, IFI6, IFITM10, IFRD2, IFT122, IFT22, IFT27, IFT52, IFT54, IGDCC4, IL12A, IL17D, IL21R, IL24, IL27RA, IL2RA, IL33, ILF2, ILF3, ILKAP, IMPA1, IMPA2, IMPDH1, IMPDH2, ING1, INPP5D, INPP5K, INTS10, INTS11, INTS9, IPO4, IPO5, IPO8, IQCK, IRAG2, IRAK1BP1, IRF4, ISG20L2, ISL2, ISY1, ISYNA1, ITGA7, ITIH4, ITPA, ITPKB, ITPRIP, JADE2, JADE3, JAM2, JPT1, KANSL2, KAT14, KAT2A, KATNA1, KCNE3, KCNE4, KCNN1, KCNN3, KCNQ1, KCTD11, KCTD20, KIAA1143, KIF12, KIF15, KIF18A, KIF20B, KIF22, KIF23, KIFC1, KIRREL2, KLF2, KLHDC4, KLHDC9, KLHL26, KLHL27, KLHL40, KLHL5, KMO, KNOP1, KPNA2, KRABD2, KRT80, KXD1, L3HYPDH, LAMTOR5, LANCL2, LARP7, LARS1, LAS1L, LAT, LBH, LCAT, LCK, LCN2, LCP1, LDHB, LEF1, LEFTY2, LFNG, LGALS12, LIG1, LIMD2, LIMS2, LIN37, LIPC, LIX1, LLGL1, LLPH, LMNB1, LMO2, LMO3, LMTK1, LOXL4, LPAR3, LPCAT4, LPXN, LRCH4, LRFN2, LRP3, LRP8, LRRC24, LRRC3B, LRRC4B, LRRC74B, LRRK2, LRRN2, LRWD1, LSM12, LSM2, LSM3, LSM6, LSP1, LTA, LTB, LTB4R2, LTBP2, LTBP3, LTV1, LY6E, LY86, LYL1, LYPLAL1, LYRM4, LZTS1, MACROH2A1, MAFF, MAGED1, MAGED4B, MAGEF1, MAGOH, MAGOHB, MAK, MAK16, MAN2C1, MAP10, MAP1LC3C, MAP2K1, MAP3K8, MAP4K1, MAP4K2, MAP4K4, MAP9, MAPK15, MARCKSL1, MARS2, MAST1, MAT2A, MAT2B, MATR3, MBD3, MBD4, MBOAT2, MCAT, MCCC1, MCM2, MCM3, MCM4, MCM5, MCM6, MCM7, MCPH1, MCRS1, MDFI, MDGA1, MED21, MED22, MED26, MED27, MED29, MED9, MEF2B, MEF2C, MEGF6, MEOX1, MEOX2, MESP1, METAP1D, METAP2, METTL1, METTL18, METTL26, METTL3, METTL5, METTL8, MFAP4, MFGE8, MFNG, MGAT4D, MGLL, MGME1, MICALL1, MIEN1, MIF, MILR1, MIOX, MIPEP, MIS18A, MISP3, MKI67, MLH1, MLLT11, MLST8, MMAB, MMD, MMP28, MMRN2, MMS19, MND1, MOB2, MOB3A, MOSPD3, MOV10L1, MOXD1, MPHOSPH10, MPPED2, MRGBP, MRI1, MRM1, MRM3, MRPL1, MRPL12, MRPL15, MRPL17, MRPL21, MRPL23, MRPL28, MRPL37, MRPL39, MRPL4, MRPL40, MRPL45, MRPL46, MRPL48, MRPL52, MRPL57, MRPS12, MRPS16, MRPS18C, MRPS2, MRPS21, MRPS23, MRPS24, MRPS27, MRPS30, MRPS33, MRPS34, MRPS5, MRPS7, MRPS9, MRTO4, MS4A1, MSANTD2, MSC, MSH2, MSH3, MSH6, MSI2, MSN, MSTO1, MT2A, MTA2, MTERF3, MTERF4, MTHFD1L, MTHFD2, MTMR14, MTMR9, MUC20, MUS81, MUTYH, MVD, MYBBP1A, MYBL1, MYBL2, MYC, MYL6B, MYL9, MYO1G, MZT1, NAA15, NAA40, NAA50, NAB2, NACA, NADK2, NANP, NANS, NAP1L1, NAP1L4, NAP1L5, NAPA, NAPSA, NASP, NAT10, NCAPD2, NCAPG, NCAPG2, NCAPH, NCAPH2, NCDN, NCEH1, NCF1, NCF2, NCF4, NCOA5, NCR3, NDC80, NDE1, NDN, NDRG1, NDRG2, NDUFAF3, NDUFAF8, NECAP2, NEDD1, NEFM, NEIL1, NEK2, NEK6, NELFA, NELFCD, NELFE, NENF, NFATC1, NFATC2IP, NFE2L3, NFIB, NFKB1, NFKB2, NFKBIA, NFU1, NFX1, NFYB, NFYC, NGF, NHERF2, NHP2, NIBAN3, NIFK, NIPSNAP2, NKIRAS1, NKRF, NKX3-1, NLE1, NME3, NOC2L, NOC3L, NOC4L, NOL10, NOL11, NOL12, NOL6, NOLC1, NOM1, NOP14, NOP16, NOP2, NOP53, NOP56, NOP58, NOP9, NOS2, NOSIP, NOVA1, NOVA2, NPAS2, NPDC1, NPM1, NPM3, NPTX2, NRCAM, NREP, NRG2, NRG4, NRIP3, NRM, NRROS, NSA2, NSL1, NSMAF, NSMCE1, NSUN2, NSUN5, NT5C3B, NT5DC2, NT5M, NTAN1, NTHL1, NTMT1, NTNG2, NTPCR, NTRK3, NUBP2, NUCKS1, NUCLEOLIN, NUDC, NUDT2, NUDT21, NUDT5, NUF2, NUFIP1, NUP188, NUP205, NUP210L, NUP37, NUP43, NUP54, NUP62, NUP85, NUP93, NUPR2, NUSAP1, NUTF2, NXF1, NXPH4, NXT1, NXT2, OGFOD1, OGG1, OGN, OPRL1, ORC1, ORC3, ORC5, ORC6, OTOA, OTUD5, P2RX5, P2RY10, P2RY8, PA2G4, PABIR1, PABPC4, PACS1, PACSIN1, PADI2, PAFAH1B3, PAICS, PAIP2, PALMD, PARD6A, PARP1, PARVG, PATZ1, PAX5, PAX9, PAXIP1, PBK, PCBP2, PCID2, PCLAF, PCNA, PCNP, PCSK1N, PDCD1, PDCD11, PDCD7, PDE1B, PDE4B, PDE4C, PDF, PDGFD, PDHX, PDRG1, PEBP1, PEF1, PES1, PFDN4, PFDN5, PFN1, PGLYRP2, PGP, PGS1, PHAX, PHB2, PHC2, PHF23, PHF5A, PHGDH, PHOSPHO2, PIEZO1, PIH1D1, PIM2, PINX1, PIP5K1C, PITHD1, PITPNM2, PITRM1, PKIG, PLA2G2F, PLA2G5, PLEKHF2, PLEKHO1, PLIN2, PLK1, PLK4, PLP1, PLPP4, PLPP7, PLSCR3, PLXNA3, PMCH, PMF1, PML, PMP22, PMS1, PNO1, POC1A, POGZ, POLA2, POLD1, POLD3, POLE2, POLE3, POLE4, POLL, POLR1A, POLR1B, POLR1C, POLR1E, POLR1G, POLR1H, POLR2C, POLR2D, POLR2E, POLR2G, POLR2J, POLR3B, POLR3D, POLR3K, POMK, POP1, POP4, POP5, POU2AF1, POU2F2, PPAN, PPAT, PPCDC, PPEF1, PPIA, PPIH, PPIL1, PPIL3, PPM1F, PPM1G, PPP1CC, PPP1R16B, PPP1R18, PPP1R7, PPP1R8, PPP2R5C, PPRC1, PRDM8, PRDX5, PRG4, PRIM2, PRKAB1, PRKCB, PRKD3, PRKRA, PRMT1, PRMT5, PRMT6, PRMT7, PROCA1, PRPF19, PRPF4, PRPH, PRPS1, PRR11, PRR22, PRR3, PRRT4, PSAT1, PSIP1, PSMB10, PSMB5, PSMB8, PSMC1, PSMC4, PSMD4, PSMD7, PSME3, PSMG1, PSMG2, PSMG3, PSMG4, PSPC1, PSTK, PTCD3, PTDSS1, PTGDS, PTGER1, PTGES, PTGES3, PTH1R, PTHLH, PTMA, PTMS, PTP4A3, PTPDC1, PTPMT1, PTPN2, PTPN6, PTPN7, PTPRN, PTPRT, PTRH2, PTRHD1, PUF60, PUS3, PUS7, PUSL1, PWP1, PYCR2, PYCR3, PYGB, PYGO1, QPCT, QSOX2, QTRT1, R3HCC1, RAB12, RAB27A, RAB29, RAB2B, RAB32, RAB35, RAB4A, RAB9A, RABGGTB, RAC2, RACK1, RAD23A, RAD51AP1, RAD51B, RAD54L, RADX, RAE1, RAI2, RALBP1, RALGPS2, RAN, RANBP1, RANGAP1, RANGRF, RAP1A, RAP1GDS1, RAP2B, RARB, RARG, RASA3, RASAL3, RASD1, RASGRP2, RASGRP3, RASSF3, RASSF5, RASSF8, RAVER1, RBBP4, RBBP7, RBBP8NL, RBBP9, RBFA, RBM15B, RBM22, RBM28, RBM38, RBM4, RBM43, RBM45, RBM46, RBPMS, RCAN1, RCC1L, RCC2, RCL1, RCSD1, RDH13, RDH5, RDM1, RECK, RECQL4, RECQL5, REPS1, RET, REXO2, REXO4, RFC2, RFC4, RFC5, RFTN1, RGCC, RGL2, RGS13, RGS18, RGS19, RHBDD2, RHEBL1, RHOG, RIPK2, RIPOR2, RIPPLY3, RMI2, RMND5B, RNASE1, RNASEH2A, RNASEH2B, RNASEH2C, RND1, RNF122, RNF166, RNF182, RNF8, RNMT, ROBO1, RPA1, RPA2, RPA3, RPF1, RPGR, RPGRIP1L, RPIA, RPL10, RPL10A, RPL11, RPL12, RPL13, RPL13A, RPL14, RPL15, RPL18, RPL18A, RPL19, RPL21, RPL22L1, RPL23, RPL24, RPL26, RPL27, RPL28, RPL29, RPL3, RPL30, RPL32, RPL34, RPL35, RPL35A, RPL36AL, RPL38, RPL4, RPL5, RPL6, RPL7, RPL7A, RPL7L1, RPL8, RPL9, RPLP0, RPLP1, RPLP2, RPP21, RPS10, RPS11, RPS12, RPS13, RPS14, RPS15, RPS15A, RPS16, RPS17, RPS18, RPS19, RPS2, RPS20, RPS21, RPS23, RPS24, RPS25, RPS26, RPS27A, RPS3, RPS3A, RPS4X, RPS5, RPS6, RPS7, RPS8, RPS9, RPSA, RRAD, RRAGA, RRAS, RRM1, RRM2, RRP1, RRP12, RRP15, RRP1B, RRP36, RRP7A, RRP9, RRS1, RSL1D1, RSL24D1, RSPH10B, RTF2, RUBCNL, RUFY1, RUMY1, RUNDC3A, RUNX1T1, RUVBL1, RUVBL2, RWDD1, RWDD3, RYR2, S100A13, S1PR1, S1PR2, S1PR3, S1PR5, SAE1, SALL2, SAPCD1, SARNP, SASH3, SATB1, SAXO6, SCAND1, SCD5, SCG2, SCIMP, SCLT1, SCN4A, SCN4B, SCO2, SCUBE2, SDAD1, SDCCAG8, SEC61G, SEH1L, SELENOK, SELP, SEMA7A, SENP3, SERGEF, SERPINA1, SERPINE2, SERTM1, SET, SF1, SF3A3, SF3B2, SF3B3, SF3B4, SF3B5, SFPQ, SFR1, SFRP5, SGF29, SGO1, SGPP1, SH2B2, SH2D1A, SH2D3C, SH3KBP1, SHARPIN, SHCBP1, SHCBP1L, SHF, SHISA3, SHISA8, SHKBP1, SIGIRR, SIGLEC1, SIGLEC10, SINHCAF, SIRT3, SIRT5, SIT1, SIVA1, SKA1, SKA2, SKA3, SLAIN1, SLAMF1, SLBP, SLC14A1, SLC15A4, SLC16A9, SLC1A2, SLC1A3, SLC1A5, SLC20A1, SLC25A12, SLC25A29, SLC25A39, SLC29A1, SLC2A1, SLC2A3, SLC30A3, SLC34A1, SLC35A4, SLC39A13, SLC41A1, SLC44A2, SLC5A7, SLC66A2, SLC7A10, SLC7A5, SLC7A6OS, SLC9B2, SLX4, SLX9, SMAGP, SMAP2, SMARCA4, SMARCB1, SMARCD2, SMARCE1, SMIM13, SMN2, SMPD4, SMYD5, SNAI3, SNAP25, SNRNP25, SNRNP40, SNRPA, SNRPA1, SNRPB, SNRPB2, SNRPD1, SNRPD2, SNRPF, SNRPG, SNRPN, SNTG2, SNU13, SNUPN, SNX1, SNX5, SNX8, SOCS1, SOX17, SOX8, SPAG5, SPATA24, SPATA9, SPC24, SPC25, SPCS2, SPHK1, SPIB, SPINK6, SPNS3, SPOCK2, SPP1, SPSB3, SRBD1, SRM, SRP14, SRR, SRRT, SRSF1, SRSF10, SRSF2, SRSF3, SRSF6, SRSF7, SRSF9, SS18, SSBP2, SSC4D, SSPN, SSR2, SSR4, SSRP1, SSU72, ST3GAL3, ST3GAL6, ST6GALNAC2, STAC2, STAG3, STAMBPL1, STAR, STARD10, STARD7, STK38, STMN1, STMN2, STN1, STOML2, STPG2, STRA6, STRA8, STRAP, STUB1, STX10, SUMO2, SUN2, SUPV3L1, SURF6, SUSD3, SUSD4, SUV39H1, SVBP, SWAP70, SYCE2, SYCP2L, SYNDIG1, SYT1, SYT12, SYTL1, SYVN1, TACC3, TADA2A, TADA3, TAF11, TAF1B, TAF1C, TAF1D, TAF4B, TAF6L, TAF9, TANGO6, TBC1D10C, TBC1D20, TBC1D31, TBC1D4, TBC1D7, TBCB, TBCC, TBCD, TBL3, TBXA2R, TCEA1, TCEANC2, TCF3, TCF7, TCF7L1, TCIM, TCOF1, TCP1, TCP11L2, TCTN1, TDRD10, TENM2, TENM3, TENT2, TEPSIN, TERF2, TESC, TEX10, TFB2M, TFCP2, TFDP2, TFEB, TGFB1, TGIF2, TGM2, TGS1, THAP11, THAP3, THAP7, THAP9, THG1L, THOC1, THOC3, THOC5, THOC7, THOP1, THY1, TIMD4, TIMM10, TIMM13, TIMM29, TIMM50, TIMM8A, TIMM9, TIPIN, TLE1, TLR10, TLR9, TMA16, TMC6, TMC8, TMED6, TMEM109, TMEM11, TMEM126A, TMEM126B, TMEM131L, TMEM138, TMEM156, TMEM158, TMEM161A, TMEM18, TMEM186, TMEM200B, TMEM203, TMEM204, TMEM216, TMEM217, TMEM218, TMEM225B, TMEM229B, TMEM234, TMEM237, TMEM266, TMEM269, TMEM35A, TMEM38A, TMEM40, TMEM70, TMIGD1, TMSB10, TMSB4X, TNFAIP3, TNFAIP8, TNFRSF13B, TNFRSF13C, TNFRSF17, TNFRSF18, TNFRSF25, TNFSF11, TNFSF13B, TNIP1, TNN, TNPO3, TOE1, TOMM20, TOMM22, TOMM34, TOMM6, TONSL, TOR3A, TOR4A, TOX2, TOX4, TP53, TP73, TPK1, TPM3, TPPP3, TPRKB, TPST2, TPT1, TPX2, TRA2A, TRA2B, TRABD, TRAF1, TRAF3, TRAF3IP3, TRAIP, TRAP1, TRAPPC5, TREML2, TREX1, TRIB1, TRIM13, TRIM28, TRIP13, TRIP6, TRIR, TRMT1, TRMT10C, TRMT112, TRMT2A, TRMT5, TRMT61A, TRNAU1AP, TROAP, TRUB1, TSEN15, TSEN54, TSKS, TSN, TSPAN4, TSPEAR, TSR1, TSR2, TSR3, TSSC4, TSSK2, TTC1, TTC27, TTI1, TTK, TTLL1, TUBA1B, TUBA4A, TUBB, TUBB3, TUBG1, TUBGCP2, TUBGCP3, TUT4, TWIST2, TXNDC5, TXNL4A, TYMS, TYW2, U2AF1, U2AF1L4, UBA2, UBA52, UBE2C, UBE2D2, UBE2E1, UBE2E3, UBE2G2, UBE2J2, UBE2L3, UBE2N, UBE2S, UBE2V2, UBE3D, UBFD1, UBR7, UBTF, UBXN11, UCHL5, UCK2, UHRF1, UMPS, UNK, UQCC2, UQCC3, URB1, URB2, URI1, UROS, USE1, USP1, USP5, USP7, UTP11, UTP15, UTP20, UTP25, UTP3, UTP4, UXS1, UXT, VANGL2, VARS1, VARS2, VAV1, VBP1, VEGFB, VIM, VMA12, VMA21, VPREB3, VPS26C, VPS28, VRK1, VSNL1, VSTM2L, VSTM4, WARS2, WDHD1, WDR12, WDR13, WDR24, WDR36, WDR4, WDR43, WDR46, WDR5, WDR55, WDR59, WDR74, WDR75, WDR76, WDR77, WDR83, WDR83OS, WEE1, WNK4, WNT10A, WNT5B, WNT7B, WRAP53, WRAP73, WTAP, WWC3, XAB2, XKR5, XKR6, XPNPEP3, XPO1, XRCC2, XRCC3, XRCC6, XTBD1, YBEY, YDJC, YRDC, YWHAB, YWHAE, YWHAH, YY1, ZAN, ZBED8L, ZBTB25, ZBTB32, ZBTB9, ZC3H14, ZC3HC1, ZCCHC17, ZCCHC3, ZCCHC7, ZDHHC1, ZFAND2A, ZFP64, ZFPM2, ZHX2, ZKSCAN7, ZMIZ2, ZMYND19, ZNF133, ZNF140, ZNF22, ZNF227, ZNF23, ZNF274, ZNF296, ZNF329, ZNF346, ZNF354A, ZNF385B, ZNF408, ZNF414, ZNF502, ZNF511, ZNF566, ZNF574, ZNF575, ZNF580, ZNF622, ZNF653, ZNF71, ZNF713, ZNF74, ZNF746, ZNF771, ZNF777, ZNF782, ZNF786, ZNHIT3, ZNRD2, ZNRF1, ZPBP2, ZSCAN26, ZSWIM1, ZSWIM7, ZWINT
Column: pone.0308983.s002.xlsx-GLP2_InjvsBSA_Inj_deg_down-gene_name

Genes (267): ABCC10, ABCC5, ADAT1, AKAP8L, AMOTL2, ANAPC5, ANKRD27, ANO9, AP4B1, APBB3, ARGLU1, ARHGAP17, ARHGEF4, ARMC12, ARMC8, ASB11, ASB8, ASXL1, ATAD2B, ATG2B, ATOSA, ATP8A1, ATP8A2, ATR, BAIAP2L1, BIRC6, C8orf89, C9, CA9, CALHM1, CAPN8, CASP4, CATSPERG, CBLN3, CCDC136, CCDC198, CCDC30, CCDC39, CCDC61, CCDC66, CCND1, CCNL1, CCNL2, CD177, CD274, CD47, CDKAL1, CEP120, CEP192, CEP295, CEP72, CEP95, CHD1L, CHD2, CLK2, CNGA1, CPLANE1, CPNE9, CREB5, CSNK1G3, CTC1, CUL9, CWH43, CYP51A1, DCAF17, DCLRE1C, DCUN1D3, DDO, DDX17, DHTKD1, DICER1, DIS3L, DLG2, DNAH10, DNAH11, DNAJC27, DNMT3A, DQX1, DSTYK, EDIL3, EDRF1, EIF5A2, ELMOD2, EML4, ENDOU, EQTN, EXOC1, EXTL2, FBXO11, FBXO36, FBXO38, FBXO40, FNBP4, FOXS1, FRYL, GABPA, GARIN2, GGCX, GGNBP2, GLG1, GMEB1, GPR137C, GPR21, GPR22, GTF2H2, HASPIN, HEXB, HK2, HSPBAP1, IGFBPL1, IKBKB, INPP4A, ITPKA, IVNS1ABP, JAG1, KCTD6, KIAA0232, KIAA0753, KIF3B, KLF10, KLHL17, KLRB1, KRT80, LARGE2, LIPG, LRCH1, LRRC8E, LYST, MAN2A2, MAP2, MAST3, MCCD1, MDP1, MEGF11, MMAA, MOGAT1, MOSPD1, MOV10L1, MROH1, MSS51, MTCP1, MTMR7, NABP1, NAPB, NDST2, NEXMIF, NFKBIZ, NICN1, NIPBL, NKTR, NRCAM, OGA, OGT, OVCH1, PADI6, PAN2, PARP3, PARP6, PAXBP1, PDP1, PEX10, PFKFB2, PIGA, PIGN, PIGW, PLCB2, PLXNB1, PNN, PPP2R3A, PRDM15, PRDM16, PRICKLE3, PRKDC, PTPRA, RANBP6, RBM5, RBM6, RBMX2, RIPK3, RNF4, ROS1, RPS6KA6, RTKN2, RTTN, RUFY2, S100PBP, SEC14L4, SEC61A2, SEMA4F, SERPINE3, SETD6, SF3B1, SFRP4, SGO2, SGSM1, SLC18B1, SLC25A37, SLC27A3, SLC39A12, SLC40A1, SLC4A5, SLC4A9, SLC5A4, SLC9A8, SNTG2, SPAG1, SPATC1L, SPEM1, SPRY2, SRGAP3, SRSF5, ST7, STAR, SUDS3, SVIL, SYCP2, SYNJ1, TAF1A, TBC1D13, TBC1D2, TENT5A, TLR3, TMEM106A, TMEM106C, TMEM35B, TRERF1, TRMT44, TSC2, TSEN2, TTC13, TTC14, TTC39B, TTPA, TUBB1, TUBGCP5, TXNDC16, U2SURP, UBE2Q2, UPK3B, USP28, VAMP4, VMAC, VPS16, VPS52, WASHC4, WDR19, WIF1, WSCD2, ZBED11, ZBTB26, ZC3H7A, ZFC3H1, ZFYVE26, ZKSCAN5, ZMYM3, ZMYM6, ZNF184, ZNF214, ZNF34, ZNF354A, ZNF500, ZNF507, ZNF605, ZNF624, ZNF641, ZNF683, ZNF827
Column: pone.0308983.s003.xlsx-ProteinvsStarch_deg_up-gene_name

Genes (484): A4GALT, AACS, AAMP, AARSD1, AATF, ACSS3, ACTG2, ADA, ADAM12, ADAMDEC1, ADAMTS16, ADAMTS17, ADD1, AEN, AGPAT2, AHSA1, AIMP2, ALKBH5, ANAPC10, ANAPC15, ANGPTL6, ANKRD13B, ANKRD33B, ANO3, ANXA10, ANXA6, APBB1, APLN, APOE, AQP1, AQP3, ARF6, ARHGDIA, ARL13B, ARL9, ARPC1B, ARPC4, ASF1B, ATP1A4, ATP2A1, ATP5MC2, AXDND1, AXIN1, B3GNT9, B9D2, BACH2, BATF, BCL7C, BDH1, BEGAIN, BFSP2, BGN, BNIP3, BORCS8, BRD9, C1QTNF2, CA5A, CACNA2D3, CALB1, CAPNS1, CARM1, CCDC124, CCDC63, CCDC80, CCL1, CCL21, CCND3, CCR10, CCR7, CCT3, CD4, CD79A, CD81, CDC37, CDC42EP2, CDCA4, CENPB, CFAP20DC, CFAP300, CFDP1, CFL1, CGNL1, CHPF, CHST10, CHST7, CHTF8, CLIC1, CLIP2, CLIP3, CNN1, CNN2, COL14A1, COL1A1, COL6A2, COLGALT2, COMMD9, COPE, COPRS, CORO1A, COTL1, CRYBB1, CSRP1, CTDP1, CTLA4, CTSD, CUX1, CXCL13, CYBA, CYP1B1, DBN1, DDX31, DDX39A, DDX49, DDX54, DENND11, DIPK1B, DKK1, DMP1, DMTN, DNAJA1, DNAJB1, DND1, DNM3, DOHH, DOK7, DPEP1, DTX1, DUS1L, DYNLL1, DYNLL2, E2F4, E2F8, ECE2, EDA, EEF1A1, EFCAB6, EIF3CL, EIF3F, EMILIN1, ENO1, ENPEP, ENSA, ERGIC1, ERP29, EVC, F13A1, FABP6, FADS6, FAF1, FAM110B, FAM163A, FAM186B, FANCC, FANCD2, FAT3, FBLN1, FBXL14, FBXL18, FBXO17, FCER2, FDFT1, FGF1, FGF13, FGF22, FKBP3, FKBP5, FKBP8, FLNC, FMC1, FOXP3, FXYD6, G6PD, GALNT9, GEMIN2, GHRL, GLIPR2, GNA12, GNAI2, GNB1L, GNB2, GNL1, GNMT, GPR153, GPR156, GRAP, GRIK4, GSN, GTF2F1, GUCY2D, H1-10, H2AC11, HAUS7, HES6, HIC1, HIC2, HINT1, HMCES, HMGA1, HMGB1, HNRNPA0, HNRNPA3, HOMER3, HPN, HPSE2, HSF2BP, HSPA1A, HSPA2, HSPB2, HSPB6, IGFALS, IL17REL, IL21R, IL5RA, INKA1, JOSD2, JPT2, JUND, KBTBD11, KHSRP, KLF8, KLHL21, KLHL26, KPTN, LAGE3, LDHB, LEKR1, LIMD2, LONP1, LOXL4, LRRC20, LRRC41, LRRC4B, LTB, LTBP2, LY6E, MAGEF1, MAP4K1, MAPK4, MARCKSL1, MAZ, MBD3, MCM5, MCM7, MCRIP1, MED11, MEF2B, METRN, METTL24, MFAP4, MFNG, MGMT, MIEF2, MIEN1, MIS18A, MLF1, MLF2, MMP11, MMP17, MN1, MOXD1, MRFAP1L1, MRI1, MRPL17, MRPL2, MRPS18A, MRPS18B, MRPS34, MSX1, MXD3, MXD4, MYBL2, MYL6B, MYL9, MYO3B, MZT2B, NABP2, NACC1, NAGLU, NALF1, NANOS1, NAXE, NEIL3, NFKBIE, NFU1, NOP10, NOP53, NOX5, NPFF, NPLOC4, NRG1, NSFL1C, NTNG1, NTRK3, NUDC, NUDT1, NUDT2, NUDT3, NUP62, NUPR2, NXNL2, NYAP1, OAZ1, OLFM2, OLFM4, ORC1, PAFAH1B3, PAPPA, PAPSS2, PARP1, PAX5, PAX9, PCDHAC2, PCED1B, PDAP1, PDCD1, PDE6G, PEA15, PEBP4, PEDS1, PEF1, PEG3, PFN1, PGLYRP2, PHETA2, PHGDH, PIGL, PIMREG, PKM, PKMYT1, PLA2G2A, PLA2G2E, PLA2G2F, PLEKHG5, PLOD1, PLP2, PMP22, POLR1G, POLR2G, POSTN, PPDPF, PPP1CA, PRKAR1B, PRMT1, PRPS1, PSD, PSMC3, PSMD3, PSMD4, PSMD8, PTGER1, PTMA, PTPRCAP, PTPRT, PUF60, PYCR2, RAB35, RAB3IL1, RALY, RBBP8, RCOR2, RELT, RFC3, RFTN1, RIOX2, RNF144A, RNF26, RNH1, RNPS1, RPA3, RPL19, RPL8, RSRC1, RTL8C, RTP1, RUVBL1, RXRB, S100A2, S1PR2, SART1, SCN2A, SCUBE2, SDK1, SEM1, SERBP1, SERPINF1, SF3A2, SFRP5, SFTA2, SH3BP5, SIAH2, SIT1, SIVA1, SLC16A3, SLC25A39, SLC26A3, SLC36A3, SLC3A2, SLC7A8, SLC8A3, SLC9B2, SLIT2, SLPI, SMAP1, SMIM20, SNCAIP, SNIP1, SNRPB, SNRPC, SNX11, SNX17, SNX5, SPP1, SPR, SSC5D, ST3GAL4, SYCP2L, SYT12, SYTL1, TACR1, TACR2, TAGLN, TBC1D1, TBCB, TEAD4, TFEB, THBS4, THOC3, THOC6, TIAM1, TIGD3, TIMM17B, TK1, TLCD5, TMED9, TMEM37, TMPRSS6, TNFRSF19, TNIP2, TP53I11, TPPP3, TPSB2, TRMO, TSC22D3, TSC22D4, TSPAN11, TTC5, TUBA1A, TUBA3E, TUBB, TUBB2A, TUBB3, TUBB4B, TUBD1, TWF2, U2AF2, UBALD1, UBALD2, UBE2E2, UBE2G2, UBE2I, UCP2, UPB1, USF2, VAC14, VASH2, VPREB3, VPS26B, WASF3, WIPI2, WWOX, XYLT1, YBEY, YBX1, YIF1B, YWHAQ, ZDHHC7, ZFPL1, ZNF213, ZNF428, ZNF48, ZNF628, ZNF691, ZNF70, ZNHIT2
Column: pone.0308983.s004.xlsx-ProteinvsStarch_deg_down-gene_name

Paper: PMC11326568 (part 2 of 2)
